Paper: PMC11237009
Source: Rummagene, which extracts columns of genes from supplementary tables. Genes are given as human symbols even where the study used another organism, and not in the table's order.

Column: 41598_2024_66461_MOESM1_ESM.pdf-0-ABL1
Genes (10): ASXL1 ATRX BCOR BCORL1 BRAF CALR CBL CBLB CBLC CDKN2A

Column: 41598_2024_66461_MOESM1_ESM.pdf-0-CEBPA
Genes (9): CSF3R CUX1 DNMT3A EZH2 FBXW7 FLT3 GATA1 GATA2 GNAS

Column: 41598_2024_66461_MOESM1_ESM.pdf-0-HRAS
Genes (10): IDH1 IDH2 IKZF1 JAK2 JAK3 KDM6A KIT KMT2A KRAS MPL

Column: 41598_2024_66461_MOESM1_ESM.pdf-0-MYD88
Genes (10): NOTCH1 NPM1 NRAS PDGFRA PHF6 PTEN PTPN11 RAD21 RUNX1 SETBP1

Column: 41598_2024_66461_MOESM1_ESM.pdf-0-SF3B1
Genes (9): SMC1A SMC3 SRSF2 STAG2 TET2 TP53 U2AF1 WT1 ZRSR2
